Paper: PMC3673868
Source: Rummagene, which extracts columns of genes from supplementary tables. Genes are given as human symbols even where the study used another organism, and not in the table's order.

Column: 1471-2156-14-23.nxml--PCG
Caption: the five 1-Mb SNP windows were identified and listed with their functions in Table **4**  Positional candidate genes (PCG) within 1-Mb SNP window (SNPW) and their putative functionsAGPSNFE2L2WIPF1OLA1SP3SCELEDNRBVAMP7NTRK3MIR1179MIR7-1
Genes (9): NTRK3, VAMP7, EDNRB, SP3, SCEL, WIPF1, AGPS, NFE2L2, OLA1
